Source: Rummagene, which extracts columns of genes from supplementary tables. Genes are given as human symbols even where the study used another organism, and not in the table's order.

Genes (121): KLKB1 PTPRF CD109 GNS GOLM1 ECE1 SERPINA1 DSG2 PTK7 CD38 SCPEP1 FAM3B HLA-DPB1 VCAN STAB1 ST14 NCAM1 GPR45 MERTK CD63 BPNT2 CADM1 PRELP SUMF1 SUSD2 NCLN CLCA2 PPT1 PECAM1 APLP2 THY1 PLOD3 SOS2 CD27 P4HA1 GPNMB APOH CLN5 STS GAA ERO1B SNTB2 PIGS NBL1 MFAP4 CD276 TSPAN6 NAAA POSTN SUN2 STIM1 ANXA6 FBN1 FSTL1 SIAE BTD TJP3 NKRF ABCG2 FREM1 LSAMP P2RX7 MCAM GNPTAB MPZL2 ORM1 LAMA5 TNXB AOC3 HLA-DQB2 LYVE1 STT3B MSH4 FN1 CSPG4 ALCAM CHL1 ITPR1 LAMA4 KLK3 ATRN JCHAIN MYH11 DPP4 ASPN LAMB2 GRN ITIH4 CNTN1 SLC44A4 HYOU1 CD44 FOLH1 SAA4 ITIH2 KLK11 ICOSLG NPTN MTA1 SLC26A3 LAMP2 HLA-DPA1 DSC2 CTSA IFI30 SERPINA3 ANO6 P2RX4 MRC2 TIMP1 EGFR CD34 SLC44A2 TPP1 AZGP1 PDIA3 LAMP1 SUN1 ENPP1 ADAM9 APOB
Column: supp_M114.038273_mcp.M114.038273-1.docx-1-Protein_human
Caption: Supplemental Data

Genes (33): TIMP1 ORM1 FBN1 FOLH1 MFAP4 AOC3 CD38 LAMB2 GOLM1 CADM1 MTA1 HYOU1 BTD STIM1 NBL1 KLK3 PTK7 FAM3B ATRN LYVE1 PECAM1 AZGP1 ST14 KLK11 NCAM1 VCAN FSTL1 ASPN POSTN NAAA CD276 DPP4 ICOSLG
Column: zjw1753.pdf-48-Unnamed_0

Paper: PMC4083113
